Gene lists read by software from the paper's tables and supplementary files (Rummagene). Names were converted to human gene symbols, whatever the organism studied; row order is not kept.

Genes (7): DMBX1 DNMT3B FADS6 GDF7 KCNS1 SGCZ TEX19
Column: fgene-10-00743.nxml--DE_mRNA
Caption: with two downregulated mRNAs and four downregulated miRNAs paired with six upregulated mRNAs ( **Table 1**)  DE miRNAs and their potential target DE mRNAs associated with survivalGDF7SGCZKCNS1FADS6DMBX1DNMT3BEMX1TEX19

Genes (254): ABCA4 ACBD7 ACTL8 ALK ANKLE1 ANKRD34B ANKRD40CL ANLN APLP1 ARL14 ASPM ATP13A5 AUNIP AURKA B3GNT3 B4GALNT2 BARX1 BNIPL BRCA2 BTBD17 BUB1 BUB1B C11orf86 CALHM3 CAMKV CCDC185 CCNE1 CCNF CD177 CDC25C CDC45 CDCA5 CDCA8 CDH18 CDKN2A CENPA CGA CHST13 CILP2 CKAP2L CLDN19 CLDN6 CLDN9 COL25A1 COL9A2 CPA4 CRABP1 CRNN CRYBG2 CTCFL DCAF5 DDC DEPDC1 DEPDC1B DGKK DHRS2 DLGAP3 DLX1 DMBX1 DMRT1 DMRT3 DNMT3B DPYSL5 DUSP9 E2F1 ECE2 EIF4EBP1 EME1 EMX1 EN1 ERCC6L ESPL1 ESRP1 ESRRB EZH2 FABP7 FADS6 FANCA FANCD2 FOXM1 GAL GCGR GFRA4 GGH GINS4 GLDC GPRIN2 HJURP HMGA1 HMMR HROB HTR3A HTR6 IGSF23 IGSF9 IL1RN IL36RN INAVA IQGAP3 ITIH1 JPT1 KCNS1 KIAA1549L KIF18B KIF1A KIF23 KIF2C KIF4A KIFC1 KLC3 KLRG2 KPNA2 KRT15 KRT17 KRT4 KRT83 L1CAM LAMP3 LGALS7B LHFPL5 LIN28B LIPG LIPH LMO1 LY6D MAFA MAGEA4 MAL MAST1 MCM10 MCM2 MCM4 MEX3A MS4A15 MYADML2 MYBL2 MYH7 NCAPG NCAPH NCCRP1 NEIL3 NKAIN4 NKX1-2 NLRP2 NMU NOL4 NPBWR1 NPY NTSR1 NXPH4 OASL OIP5 OLIG3 ONECUT2 OR2B6 ORC1 ORC6 OTOF OTX1 PAGE2 PAGE2B PAX1 PCSK1 PDCL2 PGLYRP3 PIMREG PLA2G4F PLAAT1 PLAC1 PLPP4 PNPLA5 POLQ POU3F3 PRAP1 PRR11 PRSS1 PRSS3 PSAT1 PSRC1 RAB11FIP4 RAC3 RACGAP1 RAD51AP1 RAD54L RBP2 RCOR2 RDM1 RNF128 RRM2 RSPO4 RTBDN RTP3 RUMY2 RXFP4 S100A2 S100A9 SACK1A SACK1D SCEL SELENOV SGO1 SHISA9 SIM1 SIM2 SIX1 SLC12A5 SLC16A10 SLC30A2 SLC38A8 SLC39A5 SLC7A10 SLC9A2 SLC9A4 SLCO4C1 SLIT1 SOHLH1 SOX11 SPAG5 SPC25 SPRR2A SPRR2E SSC4D SST STIL SYNGR3 SYT13 TDRD12 TEX19 TICRR TK1 TLX1 TMT1B TNNT1 TOP2A TPX2 TRAIP TREML2 TRIB3 TRIM43 TRIP13 TRPC7 TRPM5 TTK TUBA1C TUBB4A UBE2C UCHL1 VGLL1 VSTM2B WFDC12 XKR7 ZIC2 ZNF695 ZYG11A
Column: Table_1.docx-0-Upregulated_mRNA
Caption: in EC compared with normal samples. The heatmaps and volcano plots are shown in **Supplementary Figure 1**  Click here for additional data file

Genes (37): ATP8B4 C1QTNF7 CACNA1H CBLN4 CFD CLEC9A CLIC2 CPED1 CTSK DNASE1L3 ECM2 ECT2L FAM13C FOXL2 GDF7 GIMAP8 GNA14 GNG11 GYPC HIC1 KCNAB1 KIAA1755 KIR2DS4 KRT37 MAN1C1 OPCML P2RY14 PAMR1 PIP PTPRN2 RASSF2 RIPOR2 SEL1L2 SERTM1 SGCZ SVEP1 SYNPO2
Column: Table_1.docx-0-Downregulated_mRNA
Caption: in EC compared with normal samples. The heatmaps and volcano plots are shown in **Supplementary Figure 1**  Click here for additional data file

Paper: PMC6710979
